Gene lists read by software from the paper's tables and supplementary files (Rummagene). Names were converted to human gene symbols, whatever the organism studied; row order is not kept.

Genes (10): AGA AGBL1 BMP2 IGLL1 KDM4C KIF20B LIPG MACC1 NGFR TSPAN2
Column: ejhg201148x2.xls-Supplementary_Table_2-Unnamed_4; ejhg201148a.nxml--Nearest_gene
Caption: Click here for additional data file

Genes (13): ATP2B1 BMP2 CDC5L CHST11 GHITM GRID2 KIF20B RAP1GAP2 SULF2 TXNRD1 UNC5B VPS53 ZNF474
Column: ejhg201148x3.doc-0-Nearest_gene
Caption: Click here for additional data file

Paper: PMC3172930
